Paper: PMC8806788
Source: Rummagene, which extracts columns of genes from supplementary tables. Genes are given as human symbols even where the study used another organism, and not in the table's order.

Column: KBIE_12_1976540.nxml--Name
Caption: nodes calculated by the MCC algorithm were identified as hub genes (Figure 6(b) and **Table 3**  Top 30 in network string_interactions.tsv ranked by MCC methodHLA-BHLA-FB2MHLA-DRAHLA-DPA1HLA-DQA1HLA-DPB1IRF1GBP2PTPRCPSMB8KNG1TRIM22CXCL6EGF
Genes (15): CXCL9, TLR7, CCL2, VCAM1, HLA-C, TLR1, CX3CR1, CXCL8, CCL20, CXCL12, CCL19, CXCL1, C3, HLA-E, CCL5

Column: KBIE_12_1976540.nxml--Name_1
Genes (15): B2M, HLA-F, IRF1, HLA-DPB1, HLA-DRA, CXCL6, HLA-DQA1, PTPRC, EGF, KNG1, HLA-B, GBP2, HLA-DPA1, TRIM22, PSMB8
